Paper: PMC3978573
Source: Rummagene, which extracts columns of genes from supplementary tables. Genes are given as human symbols even where the study used another organism, and not in the table's order.

Column: ar4260.nxml--Analyzed_marker
Caption: using immunophenotype by flow cytometry and RT-PCR. The immunophenotype showed that the expression of CD27**1**  Phenotypic characterization of adipose-derived stem cells through immunophenotype and RT-PCRPositivecCD73CD90CD105CD166CD271MSCANegativecCD14CD34CD45CD117GAPDHd
Genes (9): ALCAM, CD14, CD34, GAPDH, KIT, NGFR, NT5E, PTPRC, THY1
